Paper: PMC12641193
Source: Rummagene, which extracts columns of genes from supplementary tables. Genes are given as human symbols even where the study used another organism, and not in the table's order.

Column: main.nxml-Table_1-Antioxidant_activity_Anti-UV_aging_Detoxification
Genes (18): ALDH2 ALDH3A1 ALDH3A2 CYP3A5 CYP4B1 DDB2 EPHX2 GPX2 GSTO2 MT1G MT1H MT1X PARP1 POLI PON3 SLC18A2 UGT1A1 UGT3A2
